Paper: PMC12625351
Source: Rummagene, which extracts columns of genes from supplementary tables. Genes are given as human symbols even where the study used another organism, and not in the table's order.

Column: 12967_2025_7306_MOESM2_ESM.docx-2-Primer_Name
Genes (5): CBX7 CXCL8 GAPDH IL6 TCEAL1

Column: 12967_2025_7306_MOESM3_ESM.xlsx-Supplementary_Table_5-Supplementary_Table_5_Senescence-associated_gene_sets
Genes (276): AAK1 ABI3 ACLY ADCK5 AGT AKR1B1 AKT1 ALOX15B AR ARPC1B ASF1A ASPH ATF7IP ATM AURKA AXL BAG3 BCL6 BHLHE40 BLK BLVRA BMI1 BRAF BRCA1 BRD7 BTG3 CAV1 CAVIN1 CBX7 CBX8 CCN1 CCND1 CDK1 CDK18 CDK2AP1 CDK4 CDK6 CDKN1A CDKN1B CDKN1C CDKN2A CDKN2AIP CDKN2B CEBPB CENPA CHEK1 CIP2A CKB CPEB1 CSNK1A1 CSNK2A1 CTNNAL1 CXCL1 CXCL8 DDB2 DEK DGCR8 DHCR24 DHX9 DLX2 DPY30 DUSP16 DUSP3 E2F1 EHF ENDOG EPHA3 ERRFI1 ETS1 ETS2 EWSR1 EZH2 FASTK FBXO31 FOS FOXM1 FOXO3 FXR1 G6PD GAPDH GATA4 GKN1 GLB1 GNG11 GRK6 HDAC1 HDAC4 HEPACAM HIVEP1 HJURP HK3 HMGB1 HRAS HSPA5 HSPB2 ID1 ID4 IFNG IGFBP1 IGFBP3 IGFBP5 IGFBP6 IL1A ING1 ING2 IRF3 IRF5 IRF7 ITGB4 ITPK1 ITPKB ITSN2 KCNJ12 KDM4A KDM5B KL KSR2 LATS1 LEO1 LGALS3 LIMA1 LIMK1 MAD2L1 MAGEA2 MAGOH MAGOHB MAP2K1 MAP2K2 MAP2K3 MAP2K6 MAP2K7 MAP3K6 MAP3K7 MAP4K1 MAPK12 MAPK14 MAPKAPK5 MAST1 MATK MCL1 MCRS1 MDH1 MECP2 MMP9 MOB3A MORC3 MVK MXD4 MYC MYLK NADK NANOG NDRG1 NEK1 NEK4 NEK6 NFE2L2 NINJ1 NOTCH3 NOX4 NR2E1 NTN4 NUAK1 OTX2 P3H1 PAK4 PATZ1 PBRM1 PCGF2 PDCD10 PDIK1L PDPK1 PDZD2 PEBP1 PEX19 PIAS4 PIK3C2A PIK3R5 PIM1 PKM PLA2R1 PML PMVK PNPT1 POT1 POU5F1 PPM1B PPM1D PRKCD PRKCH PRMT6 PROX1 PRPF19 PSMB5 PSMD14 PTTG1 RAD21 RAF1 RB1 RBP2 RBX1 RNASEL RPS6KA6 RSL1D1 RUNX1 RUVBL2 SELENOH SENP1 SENP2 SENP7 SERPINE1 SFN SGK1 SIK1 SIN3B SIRT1 SIRT6 SIX1 SLC13A3 SLC16A7 SMARCA4 SMARCB1 SMG1 SMURF2 SNAI1 SOCS1 SOD1 SORBS2 SOX2 SOX5 SP1 SPIN1 SPOP SRC SREBF1 SRSF1 STAT5B STK32C STK40 SUPT5H SYK TACC3 TBX2 TERF2 TERT TFAP4 TFDP1 TGFB1I1 TLR3 TMSB4X TNFSF13 TNFSF15 TOP1 TP53 TP63 TPR TRIM28 TRPM8 TXN TXNIP TYK2 UBTD1 USP1 VEGFA VENTX WNT16 WNT2 WRN WT1 WWP1 XAF1 YAP1 YPEL3 ZFP36 ZMAT3 ZNF148

Column: 12967_2025_7306_MOESM3_ESM.xlsx-Supplementary_Table_6-Supplementary_Table_6_Differentially_expressed_senescence-associated_genes
Genes (29): AGT BMI1 CBX7 CCND1 CDKN1A CDKN2B CTNNAL1 CXCL8 DLX2 FOS HK3 ID1 IRF7 LGALS3 MAP2K6 MMP9 MYC NDRG1 PIM1 PRKCH SERPINE1 SGK1 SLC13A3 SOCS1 TERT TFAP4 TNFSF15 XAF1 ZFP36

Column: 12967_2025_7306_MOESM3_ESM.xlsx-Supplementary_Table_7-Supplementary_Table_7_Identified_as_a_potential_downstream_gene_of_CBX7
Genes (66): ADGRG3 AIM2 ANKRD22 CCL3 CCL3L3 CD48 CD86 CDKN1A CEACAM1 CMPK2 CR1 CXCL8 DHX58 FCER1G FFAR2 GBP1 HAVCR2 ID1 IER3 IFI27 IFI44 IFI44L IFI6 IFIT3 IL10 IL18RAP IL1B IL1R1 IL1RN IL4I1 IRF7 ISG15 ISG20 ITGAX KRT86 LILRA5 LILRB3 MAFB METTL9 MMP1 MMP13 MMP8 MMP9 MYC NCF1 OAS1 OAS2 OASL OLFML2B PARP10 PIM1 RIGI S100A8 S100A9 SERPINB2 SIGLEC1 SPP1 SYTL3 TGM3 TNF TNFAIP6 UPP1 USP18 WNT5B ZFP36 ZFP36L1
